Paper: PMC11483609
Gene lists read by software from the paper's tables and supplementary files (Rummagene). Names were converted to human gene symbols, whatever the organism studied; row order is not kept.

Column: gfae074.nxml-Table_2-Gene
Genes (8): AGXT, ATP6V1B1, CYP24A1, GRHPR, HOGA1, SLC12A1, SLC3A1, SLC7A9
